Paper: PMC2982261
Gene lists read by software from the paper's tables and supplementary files (Rummagene). Names were converted to human gene symbols, whatever the organism studied; row order is not kept.

Column: v1.xml-Table_3-Probe
Genes (6): BCL2, BCL6, IGH, MALT1, MYC, PAX5
